Paper: PMC11357862
Source: Rummagene, which extracts columns of genes from supplementary tables. Genes are given as human symbols even where the study used another organism, and not in the table's order.

Column: mmc3.xlsx-Sheet1-Table_S1_Related_gene_signatures_used_for_T_cell_analysis
Genes (200): HAVCR2, CASP4, CBX3, CTSC, IFI16, ARPC4, ARL6IP1, ANKRD10, EDF1, HLA-DPB1, CD164, COTL1, PDCD1, PSMA3, WDR1, EIF3C, PRDM1, RHOA, CCL3, RNASEK, SUMO2, CNOT9, ITM2A, CTSW, PRF1, SLC25A5, PSMA7, DENND2D, NKG7, MIF, PARK7, TIGIT, MYL12B, HLA-DRB5, IDH2, STAT1, LSP1, M6PR, IRF9, HLA-DRA, MOB1A, HLA-DPA1, COX7C, PSMA1, SRP9, GMFG, UBE2L6, CAP1, EWSR1, PRKAR1A, GPI, ATP5F1C, CCL4, PPP1CA, CLIC1, ACTR3, LDHB, TPI1, SH2D1A, LCK, HINT1, NONO, MAP4K1, CTSD, ATP5F1B, INPP4B, GABARAP, SRP14, HCST, TRAF3IP3, PPIB, UBE2V1, PSMB9, ATP6V0E1, S100A11, GIMAP7, C11orf58, OST4, CYBC1, LY6E, PSMB8, SIRPG, NDUFB8, PKM, EID1, PRDX1, COX5A, LAT, CDK2AP2, ARL6IP5, CALM3, NDUFA13, BRK1, XRCC5, PSME2, LCP2, DDOST, PSMD8, PSMA5, RAN, IL2RB, GIMAP4, ELOB, GNG5, RBPJ, ISG15, PRELID1, CCL4L1, GZMH, U2AF1, TSPO, ANXA6, CCNDBP1, RAC2, CXCR6, ATP5MG, ATP5MC2, BUB3, YWHAE, PSMB10, CAPZB, HMGN2, HNRNPF, CD27, GSTP1, SSR4, IKZF3, SLAMF7, COX6A1, COX6C, PRR13, HMGB2, SIT1, SASH3, ANP32E, ATP5F1A, PSMB1, CHCHD2, IFNG, PYHIN1, MAT2B, PSMA2, SPCS1, PGAM1, UBXN1, GBP5, CSNK2B, RAB27A, TRMT112, LYST, SUB1, ETNK1, COPE, TNFRSF1B, SHISA5, ANXA2, APOBEC3C, EIF4H, TAP1, PTPN7, PSMB4, HMGN1, PSTPIP1, ANXA5, ARPC1B, CD63, IFI6, RPN1, SURF4, ECH1, UCP2, TUBB, PSMB3, EIF3H, KLRD1, SOD1, PTPN6, GZMB, SH3KBP1, LASP1, GZMA, COX8A, APOBEC3G, S100A4, XRCC6, MT2A, CYRIB, SNRPD2, FKBP1A, ARPC5, HLA-DRB1, PLAAT4, GBP2, ANAPC16, ARPC3, PSMA6, ATP5MC3, CD38, COX7A2, SNRPB

Column: mmc3.xlsx-Sheet1-Unnamed_1
Genes (33): SKIL, CD55, PDE4B, IFRD1, IL7R, TC2N, NEU1, PIK3R1, RIPOR2, MGAT4A, GPR183, NR4A3, FOSL2, REL, EGR1, ZFP36L2, USP36, RGPD5, YPEL5, STAT4, TCF7, FOXP1, MYADM, RGCC, BTG2, PFKFB3, LMNA, FAM177A1, PER1, CSRNP1, TSPYL2, NR4A1, TSC22D2

Column: mmc3.xlsx-Sheet1-Unnamed_2
Genes (12): CST7, CTSW, GZMB, GZMH, PRF1, GNLY, IFNG, KLRD1, GZMA, NKG7, KLRB1, KLRK1

Column: mmc3.xlsx-Sheet1-Unnamed_3
Genes (20): GZMA, LAMP1, IFNG, TNFRSF9, CD40LG, TNFRSF4, ICOS, EOMES, CD27, BTLA, PRF1, TNFRSF18, FASLG, GNLY, IL2RA, GZMB, HLA-DRA, CTLA4, CCR7, LAG3

Column: mmc3.xlsx-Sheet1-Unnamed_4
Genes (5): LAG3, HAVCR2, CTLA4, TIGIT, PDCD1
